Paper: PMC6040682
Source: Rummagene, which extracts columns of genes from supplementary tables. Genes are given as human symbols even where the study used another organism, and not in the table's order.

Column: fj.201701098R.st1.xlsx-Table_S3-Unnamed_1; fj.201701098R.st1.xlsx-Table_S3-Unnamed_2
Caption: mapped in EnSCs and ranked by the extent of opening or closing upon decidualization (**Supplemental Table 1**)  Click here for additional data file
Genes (107): AR, ASCL1, ASCL2, ATF1, ATF4, BATF, BCL6, BHLHE41, BMAL1, CDX1, CEBPA, CEBPB, CEBPD, CEBPE, CEBPG, CREB1, CREB3, CREM, DBP, DDIT3, E2F6, EGR1, EGR2, EGR3, EGR4, EHF, ERG, ESRRA, ETS1, ETV2, ETV6, FOS, FOSL2, FOXA1, FOXH1, FOXJ2, FOXK1, FOXL2, FOXO1, FOXO3, FOXO4, FOXP1, FOXP2, FOXP3, FOXQ1, HIC1, HLF, HMBOX1, HOXA9, HOXC10, HOXC9, IRX4, IRX5, JDP2, JUNB, JUND, MAFG, MAX, MEIS1, MITF, MYC, NANOG, NF1, NFATC1, NFATC3, NFE2L1, NFIA, NFIC, NFIX, NPAS2, NR3C1, NR3C2, PGR, RFX5, RORA, RUNX1, RUNX2, RUNX3, RXRA, SMAD3, SOX12, SOX13, SOX18, SOX30, SOX9, SPDEF, STAT1, STAT3, STAT4, STAT5B, STAT6, TCF3, TEF, TFE3, TFEB, TGIF2, USF1, XBP1, ZBTB12, ZBTB18, ZBTB3, ZFX, ZIC1, ZIC2, ZNF263, ZNF322, ZNF354C

Column: fj.201701098R.st1.xlsx-Table_S4-Unnamed_6; fj.201701098R.st1.xlsx-Table_S4-Unnamed_8
Caption: mapped in EnSCs and ranked by the extent of opening or closing upon decidualization (**Supplemental Table 1**)  Click here for additional data file
Genes (96): ABCA1, ABHD5, ADAMTS8, ASF1B, ATG9B, C20orf141, C3, C9, CAB39L, CEACAM1, CEBPD, CENPO, CEP78, CHEK2, CLDN11, COL23A1, COL4A3, COL5A3, CRYGN, CTSB, CYBB, DEFB124, DENND2A, DLC1, EPB41, FAM124B, FAM167A, FAM234A, FANCD2, FBLN1, FMN2, FZD4, GAB2, GBP1, GLA, GLUL, GREM2, HACD4, HASPIN, ITGBL1, ITPR1, ITPRIP, KALRN, KRTAP1-5, MACF1, MCC, MLC1, MOV10L1, NEIL3, NINJ2, NOX1, NPR1, NTM, ODAD2, PBLD, PER2, PKN3, PLAGL1, PRG2, PROK1, PSD, PTPRN, PYGM, PYROXD2, RAC2, RFX8, RGS22, ROR1, SAT1, SAXO6, SERPING1, SGK1, SIPA1L2, SLC20A2, SLC37A3, SLC3A2, SLC46A2, SLC47A1, SLC49A4, SORBS1, SORCS1, SPOCK2, STRBP, SWAP70, TBC1D1, TMBIM1, TMEM108, TNFAIP3, TPST1, TRAIP, TRIM67, TSPO, TUT7, UNG, WT1, ZNF217
